Gene lists read by software from the paper's tables and supplementary files (Rummagene). Names were converted to human gene symbols, whatever the organism studied; row order is not kept.

Genes (27): ABO, CD177, CHI3L1, CHIT1, CYP27A1, EPHB1, HLA-DQB2, HLA-DRB5, HP, IFI27, IFIT1, LILRA4, MPO, OLFM4, OTOF, PI3, PLVAP, PRSS23, PRTN3, RAP1GAP, RHD, SCARF1, SH2D1B, SIGLEC1, TMT1B, TPPP3, USP18
Column: jiae491.nxml-Table_2-Gene_Name

Paper: PMC11841634
